Gene lists read by software from the paper's tables and supplementary files (Rummagene). Names were converted to human gene symbols, whatever the organism studied; row order is not kept.

Genes (34): ALG5 ALG6 ALG8 B3GALNT2 CMAS COG5 COG7 COG8 CRPPA DAG1 DOT1L DPM1 DPM3 FAM3C FKRP FKTN GNE LAMP1 LARGE1 MAN1A1 MAN1B1 MGAT1 MPDU1 POMGNT2 POMT1 POMT2 PTAR1 RIC1 RXYLT1 SLC35A1 SLC35A2 ST3GAL4 UGDH UXS1
Column: srep44736-s3.xls-Results_from_Jae_2013-Gene
Caption: Supplemental Datset 1

Genes (35): ALG5 ALG6 ALG8 B3GALNT2 CMAS COG5 COG7 COG8 CRPPA DAG1 DOT1L DPM1 DPM3 FAM3C FKRP FKTN GNE LAMP1 LARGE1 MAN1A1 MAN1B1 MGAT1 MPDU1 POMGNT2 POMK POMT1 POMT2 PTAR1 RIC1 RXYLT1 SLC35A1 SLC35A2 ST3GAL4 UGDH UXS1
Column: srep44736-s2.xls-Table_S3-Table_S3_Genes_used_as_True_Positives
Caption: Supplemental Tables

Paper: PMC5356192
